Gene lists read by software from the paper's tables and supplementary files (Rummagene). Names were converted to human gene symbols, whatever the organism studied; row order is not kept.

Genes (23): CD274, MPO, IDO1, CD40, NCAM1, PDPN, VIM, CD34, KRT14, PTPRC, ICOS, CD8A, PECAM1, IFNG, CD68, GZMB, SMN1, EPCAM, CD4, CD38, FOXP3, HLA-A, CD14
Column: media-1.docx-0-PCF_Antibody

Paper: PMC12324279
